Source: Rummagene, which extracts columns of genes from supplementary tables. Genes are given as human symbols even where the study used another organism, and not in the table's order.

Genes (2312): A2ML1, AARD, ABCA12, ABCB11, ABCC5, ABCC6, ABCC8, ABCD3, ABHD11, ABHD12, ABHD12B, ABHD2, ABI1, ABL1, ABLIM3, ABTB2, ABTB3, ACAA1, ACACA, ACADSB, ACOX3, ACSF2, ACSL3, ACSL5, ACSM1, ACSM2A, ACSM2B, ACSS1, ACTG1, ACTN1, ACTN4, ACYP2, ADAM10, ADAMTS12, ADAMTS17, ADAMTS18, ADAMTSL1, ADAMTSL3, ADCK1, ADCK2, ADCY1, ADCY10, ADCY2, ADD2, ADGRB2, ADGRL4, ADISSP, ADK, ADNP, ADPRH, ADPRHL1, ADRA2A, ADRB2, AFF1, AFF3, AFMID, AGA, AGAP1, AGAP6, AGBL1, AGK, AGPAT2, AGR2, AGR3, AGTR1, AGTR2, AHDC1, AHI1, AK2, AK5, AKAP10, AKAP6, AKIRIN2, AKR1C2, AKR1D1, AKT2, AKTIP, ALAS1, ALCAM, ALDH1A2, ALDH3B2, ALDOB, ALG14, ALG6, ALG8, ALKBH1, ALOX12B, ALOX15B, AMBN, AMDHD1, AMFR, AMIGO2, AMOTL1, ANAPC1, ANK3, ANKFY1, ANKRD30B, ANKRD35, ANKRD44, ANKRD46, ANKRD50, ANKS1B, ANO10, ANO5, ANOS1, ANP32A, ANXA1, ANXA3, AOPEP, AP1S3, AP3D1, AP4S1, APBA1, APBB2, APOBEC3A, APOLD1, APOO, APP, AQR, AR, ARAF, AREG, ARFGAP3, ARFGEF1, ARFGEF2, ARFIP1, ARHGAP10, ARHGAP12, ARHGAP15, ARHGAP29, ARHGAP35, ARHGAP40, ARHGAP6, ARHGAP8, ARHGEF10L, ARHGEF18, ARHGEF2, ARHGEF26, ARHGEF28, ARHGEF3, ARHGEF37, ARHGEF38, ARID1A, ARID1B, ARID5A, ARID5B, ARK2C, ARL13A, ARL4A, ARL4C, ARL5A, ARL6IP6, ARL8B, ARMC12, ARMH1, ARRDC3, ARSA, ASAP3, ASB1, ASB13, ASCC3, ASCL2, ASF1A, ASH2L, ASL, ASMT, ASPG, ASTN2, ASXL1, ASXL3, ATAD1, ATAD2, ATF6, ATF7IP, ATG16L1, ATOSA, ATP13A3, ATP1A1, ATP1A4, ATP2B1, ATP2C1, ATP5MC2, ATP6AP2, ATP6V0A4, ATP6V0D2, ATP6V1B1, ATP6V1D, ATP6V1H, ATP7B, ATP8B1, ATP8B2, ATP8B4, ATP9A, ATPAF1, ATXN10, ATXN7, ATXN7L1, AUTS2, AVPR1B, AWAT1, AZGP1, B3GALNT1, B3GNT2, B3GNT6, B4GALNT2, B4GALNT3, BAIAP2, BAIAP2L1, BANP, BARX2, BASP1, BCAM, BCAN, BCAS1, BCAS4, BCCIP, BCKDHB, BCL2L11, BCL3, BCL6, BCL7C, BCOR, BDH1, BDKRB2, BFAR, BFSP1, BFSP2, BHLHA15, BHMT, BICDL1, BICRA, BIK, BIRC5, BLACAT1, BLOC1S4, BMP7, BMPER, BORCS5, BPHL, BPI, BRD1, BTBD7, BTG2, BUB1B, BUB3, BZW1, BZW2, C11orf86, C12orf71, C14orf132, C19orf33, C1QTNF8, C1S, C1orf105, C1orf116, C1orf159, C1orf21, C20orf203, C2CD3, C2CD4A, C2CD4D, C2CD5, C4orf51, C5orf46, C5orf47, C6orf132, C7orf25, C8orf34, C8orf89, C9orf152, CA12, CA13, CAB39, CABLES1, CABLES2, CACHD1, CACNA1C, CACNA1D, CACNA1E, CACNB4, CALD1, CALM2, CALML5, CAMK1G, CAMK2G, CAMK2N1, CAMSAP3, CAMTA1, CAP1, CAPG, CAPN13, CAPN2, CAPN8, CAPN9, CARM1, CARMIL1, CARTPT, CASP2, CAST, CASZ1, CAT, CATSPER3, CATSPERB, CAV3, CBFA2T2, CBR4, CBX4, CBX8, CBY3, CCDC124, CCDC160, CCDC190, CCDC192, CCDC57, CCDC59, CCDC6, CCDC66, CCDC68, CCDC71L, CCDC85C, CCDC88C, CCDC93, CCK, CCL22, CCM2, CCN4, CCNG2, CCNI, CCR4, CCR9, CCSER2, CCT6B, CCZ1B, CD101, CD180, CD276, CD28, CD2AP, CD302, CD34, CD47, CD55, CD82, CD9, CD99L2, CDC20B, CDC42, CDC42BPB, CDCA7, CDCP1, CDH1, CDH11, CDH20, CDK14, CDK17, CDK19, CDK5RAP2, CDKAL1, CDKN3, CDON, CDS2, CDYL, CDYL2, CEACAM16, CEACAM3, CEACAM6, CELF3, CELSR1, CELSR2, CEMIP, CENPP, CEP112, CEP126, CEP128, CEP15, CEP20, CEP89, CERCAM, CERS3, CERS4, CERS6, CFAP20DC, CFAP45, CFAP61, CFAP69, CFAP92, CFTR, CGN, CHAF1B, CHCHD3, CHD1, CHD1L, CHD5, CHD6, CHDH, CHGA, CHKA, CHMP4B, CHN2, CHRNA9, CHST15, CHST8, CIITA, CIMAP2, CIPC, CIROZ, CISD3, CIT, CITED2, CITED4, CLASP1, CLCA1, CLCN4, CLDN14, CLDN15, CLDN25, CLDN4, CLEC19A, CLEC2L, CLHC1, CLIP4, CLPSL1, CLPTM1L, CLSTN1, CLVS1, CLYBL, CMBL, CNBD1, CNGA3, CNIH3, CNKSR3, CNNM4, CNOT4, CNP, CNST, CNTROB, COBL, COG1, COG2, COG5, COG7, COL14A1, COL1A2, COL24A1, COL28A1, COL2A1, COMMD1, COPRS, COQ8A, CORO2A, CORO7-PAM16, COX4I2, CPA6, CPE, CPEB1, CPEB3, CPEB4, CPLX2, CPO, CPS1, CPSF3, CPT1A, CPT1B, CPVL, CPZ, CRABP2, CRACR2A, CRAMP1, CRB2, CREBBP, CRISPLD1, CRPPA, CRTC1, CSF3R, CSMD2, CSNK1A1, CSNK1E, CSNK2A3, CSRP1, CST7, CTAGE1, CTAGE9, CTBP2, CTDP1, CTNNA1, CTNNB1, CTNNBL1, CTNND2, CTPS1, CTSH, CUEDC1, CUL2, CUX1, CWF19L2, CXCL12, CXCL13, CXCR5, CXXC5, CYB5A, CYP26B1, CYP27C1, CYP2B6, CYP4F22, CYP4X1, CYSLTR1, D2HGDH, DACH1, DAGLA, DAP3, DCAF12, DCAF4, DCAF4L2, DCAF5, DCAKD, DCLK1, DCN, DCP1B, DCP2, DCST1, DCTPP1, DDAH1, DDX6, DEGS2, DENND11, DENND1A, DENND1B, DENND2A, DENND2B, DEPDC4, DEPTOR, DERL1, DEUP1, DGLUCY, DHCR24, DHRS2, DHRS4, DHX15, DHX32, DIP2B, DIP2C, DIPK1A, DIPK2A, DIS3L2, DISC1, DLD, DLG2, DLG3, DLG5, DMBX1, DMGDH, DMRTB1, DMXL1, DNA2, DNAAF6, DNAH12, DNAH14, DNAH17, DNAH5, DNAH8, DNAJA2, DNAJB9, DNAJC17, DNAJC5B, DNAJC7, DNASE1, DNM3, DNMT3B, DNPEP, DOCK1, DOCK10, DOCK11, DOP1B, DPH5, DPP9, DPY19L1, DPY19L3, DRAM1, DRC3, DRC8, DSCAML1, DSP, DSTN, DTL, DTNBP1, DUSP10, DUSP14, DUSP16, DUSP5, DYNAP, DYNC2I1, DYNLL1, DYRK2, DYSF, E4F1, EARS2, EBF2, EBF4, ECE1, ECI2, ECT2L, EDA2R, EDARADD, EDC3, EDDM3B, EDEM3, EDN2, EEF2K, EEFSEC, EEIG1, EEIG2, EFCAB14, EFCAB6, EFEMP1, EFHD1, EFL1, EFNA5, EFR3B, EGLN3, EHF, EID2, EIF2AK1, EIF2B5, EIF2S3, EIF3H, EIF4EBP1, EIF4G3, EIPR1, ELAPOR1, ELAVL4, ELF3, ELK3, ELMO2, ELMOD3, ELP4, EMC3, EMC8, EMID1, EML4, EMP2, EN1, ENAH, ENC1, ENDOD1, ENOX1, ENTPD6, EPB41L4B, EPB41L5, EPC1, EPHA1, EPHA6, EPHB2, EPHB3, EPHB4, EPHX4, EPN2, ERBB2, ERBB4, ERC1, ERC2, ERMP1, ERP27, ERRFI1, ERVW-1, ESR1, ESRRG, ETFA, ETNK2, ETV1, ETV6, EVA1A, EVA1B, EVA1C, EVI5L, EVL, EXD2, EXOC3L2, EXOC4, EXOC6B, EXPH5, EXT2, EYA1, EYA2, EZH2, EZR, F5, FAAP24, FAF1, FAH, FAHD2B, FAIM2, FAM107B, FAM110A, FAM110B, FAM124B, FAM131B, FAM133A, FAM161A, FAM170A, FAM174A, FAM174B, FAM178B, FAM180A, FAM184A, FAM193A, FAM209B, FAM20C, FAM222A, FAM240C, FAM241A, FAM241B, FAM43B, FAM53A, FAM90A26, FAM9C, FANCC, FAR1, FARP1, FARS2, FASN, FAXDC2, FBLN1, FBP1, FBXO15, FBXO21, FBXO28, FBXO32, FBXO9, FBXW12, FBXW2, FBXW4, FBXW8, FCAMR, FEM1B, FEM1C, FER1L5, FFAR2, FGD3, FGF13, FGF18, FGFR3, FHAD1, FHDC1, FHIP1A, FHIT, FHL2, FILIP1L, FITM2, FLNB, FLT1, FLVCR2, FN1, FOS, FOXA1, FOXD2, FOXI3, FOXJ2, FOXJ3, FOXK1, FOXN1, FOXO6, FOXP1, FRAT2, FRMD4A, FRMD4B, FRMD6, FRMPD2, FRMPD3, FRY, FSCB, FSHB, FSIP1, FSIP2, FSTL4, FTH1, FTO, FURIN, FUT8, FYCO1, FZD1, FZR1, GAB1, GAB2, GADD45B, GALNT10, GALNT16, GALNT2, GALNTL6, GAMT, GAREM1, GARRE1, GASK1A, GATA3, GATAD2A, GATM, GCFC2, GCLC, GDAP1, GDF9, GEMIN6, GET4, GFRA1, GGA1, GGCT, GGH, GGPS1, GGTA1, GHITM, GJB1, GLB1, GLCCI1, GLI2, GLI3, GLS, GLTP, GMDS, GMPR, GNA12, GNA13, GNE, GNG4, GNL3L, GOLGA4, GOLPH3, GON4L, GP6, GP9, GPAT2, GPAT3, GPATCH2, GPCPD1, GPHN, GPR139, GPR142, GPR146, GPR160, GPR179, GPR26, GPR37L1, GPR39, GPR75-ASB3, GPR88, GPRC5A, GPRC5B, GPX2, GRAMD2A, GRAMD4, GRB10, GRB14, GRB2, GREB1L, GRHL2, GRIK3, GRIK4, GRM4, GSE1, GSG1, GSK3B, GSTM5, GTF2IRD1, GUCA2B, GUCD1, H1-0, HAAO, HACD3, HACL2, HAO2, HAPLN2, HAPSTR1, HBP1, HDAC1, HDAC11, HDAC5, HDAC8, HDGFL3, HDHD3, HEATR4, HECTD1, HECW2, HEPHL1, HERC2, HES1, HES5, HGD, HHAT, HINT1, HIPK2, HIVEP3, HK1, HK2, HLCS, HLX, HMCN1, HMGB1, HNMT, HNRNPA0, HNRNPD, HNRNPM, HNRNPUL1, HOMER1, HOMER2, HOOK1, HOPX, HOXB1, HP1BP3, HROB, HSD17B4, HSPA1B, HSPA4, HSPA8, HSPB1, HSPE1, HTR4, HTT, HUNK, HYAL4, ICA1, ICOS, ID4, IDH2, IDO2, IER5, IER5L, IFFO2, IFNGR2, IFT122, IFT20, IFT46, IFT81, IGF1R, IGFBP1, IGFBP2, IGFBPL1, IGSF3, IKZF3, IL12A, IL15, IL17RC, IL17RD, IL17RE, IL17REL, IL1RAP, IL1RAPL2, IL24, IL38, IL6R, IMMP2L, INCENP, INO80D, INPP4B, INPP5B, INPP5J, INS-IGF2, INSIG1, INTS1, INTS12, INTS4, INTS7, INTU, IP6K3, IPCEF1, IPO7, IPPK, IQGAP1, IQGAP2, IQSEC1, IREB2, IRF2, IRF2BPL, IRX3, ITGA9, ITGB1, ITGB5, ITPK1, ITPR1, ITPR2, ITSN1, IVD, JAK1, JAKMIP3, JARID2, JDP2, JPT2, JUP, KANK4, KANSL1, KAT6B, KATNIP, KAZN, KBTBD8, KCMF1, KCNA2, KCNA3, KCNC1, KCNE3, KCNE4, KCNH1, KCNH5, KCNH7, KCNIP3, KCNJ10, KCNMA1, KCNMB2, KCTD1, KCTD16, KCTD20, KCTD3, KCTD6, KDELR2, KDM2A, KDM2B, KDM4B, KDM5A, KDM6A, KIAA0040, KIAA0232, KIAA1210, KIAA1217, KIAA1671, KIF13B, KIF15, KIF16B, KIF21B, KIF5B, KLC1, KLF10, KLF13, KLF4, KLF6, KLF9, KLHDC10, KLHDC7A, KLHL14, KLHL25, KLHL27, KLHL38, KLK13, KLRC2, KLRG2, KMO, KRABD3, KRR1, KRT18, KRT19, KRT24, KRT39, KRT7, KRTAP1-5, KRTAP5-6, KRTDAP, KSR2, KTN1, KYNU, LAG3, LAMA5, LARGE1, LARP1B, LARP4B, LARS2, LBH, LBR, LCOR, LCP1, LDAF1, LDLRAD1, LDLRAD3, LDLRAD4, LDLRAP1, LEF1, LETM2, LGALS8, LGALS9, LGR6, LHFPL7, LHX6, LIFR, LIG3, LIMA1, LIMCH1, LIMD1, LIMK2, LIPC, LIPH, LLGL2, LMAN1L, LMCD1, LMNA, LMNTD1, LMNTD2, LMO3, LMO7, LMTK1, LMTK2, LMTK3, LMX1A, LMX1B, LNX1, LNX2, LOC112694756, LONP2, LONRF2, LPAR3, LPCAT3, LPP, LRATD2, LRBA, LRIG1, LRIG2, LRP2BP, LRP4, LRRC1, LRRC49, LRRC4C, LRRC75A, LRRCC1, LRRFIP1, LRRFIP2, LRRK1, LRRN1, LRTM2, LSS, LTA4H, LUC7L2, LURAP1L, LY96, LYPD3, LYPD6, LYPD6B, LYST, LYZL1, LYZL2, LZTFL1, MAB21L3, MACF1, MACO1, MACROD2, MAD1L1, MAFB, MAGEC2, MAGI3, MAN1A2, MAN1C1, MAP1B, MAP2, MAP3K1, MAP3K13, MAP3K8, MAP7, MAPK1, MAPK13, MAPK6, MAPK8, MAPK8IP3, MAPK9, MAPKAP1, MAPKAPK2, MAPKAPK3, MAPT, MARK1, MARK2, MAST2, MAST4, MAT1A, MATN1, MATN3, MAX, MBD2, MBOAT1, MCCC2, MCF2L, MCF2L2, MCM5, MCMDC2, MDFI, MDM4, ME3, MECOM, MED13L, MED27, MED30, MEF2D, MEGF9, MEIG1, MEIOSIN, MEMO1, MESP2, MET, METRNL, METTL24, METTL2B, MFSD2B, MGAT4C, MGP, MGST1, MICAL2, MICALL2, MICU1, MIDEAS, MIER1, MINAR1, MIPEP, MIPOL1, MISP3, MITF, MKLN1, MKRN1, MLLT1, MLLT6, MLPH, MLXIP, MMP20, MNAT1, MOB3B, MOB4, MOCS3, MORF4L2, MOV10, MPDZ, MPHOSPH6, MPP3, MPP7, MPPED2, MREG, MRFAP1, MRM1, MRPL45, MRPS18A, MRTFB, MS4A7, MSI2, MSL1, MSLN, MSMB, MSX2, MTA3, MTCL2, MTERF1, MTMR12, MTRFR, MTRR, MTSS1, MTURN, MTX2, MUC4, MUCL1, MX1, MYBL1, MYBPC1, MYBPH, MYCBP2, MYH9, MYL10, MYO10, MYO1B, MYO1E, MYO5B, MYO5C, MYO6, MYO7A, MYO9B, MYORG, MYRFL, MYRIP, MYSM1, MYZAP, N4BP2, N4BP3, NAALADL2, NACA, NACC2, NADK2, NAGK, NAIF1, NAMPT, NANS, NAPA, NARS2, NAT10, NAV1, NAV2, NBAS, NCALD, NCAPH, NCEH1, NCKAP5, NCOA2, NCOR1, NCOR2, NDST1, NDUFA5, NDUFAF6, NDUFS4, NEBL, NECAB3, NECTIN2, NECTIN4, NEDD4L, NEK10, NET1, NEURL1, NEXMIF, NFAM1, NFASC, NFIA, NGEF, NHERF1, NHLRC1, NHS, NHSL2, NHSL3, NIBAN1, NIBAN2, NIM1K, NIPSNAP2, NKAIN1, NKPD1, NLK, NLRC3, NME7, NNT, NOBOX, NOD2, NOM1, NOS1, NOTCH2NLC, NOTCH3, NOVA1, NOX4, NOX5, NPAS2, NPAS3, NPNT, NR2E3, NR5A2, NRG3, NRP2, NRSN1, NRXN1, NRXN3, NSF, NSMCE2, NSUN7, NT5C1B, NTN4, NTN5, NTRK2, NTRK3, NUAK2, NUCB2, NUCKS1, NUDT9, NUF2, NUMA1, NUP210L, NUP98, NUPR1, OCLN, OR10G2, OR13G1, OR1K1, OR2F1, OR6B3, OR9A2, OSBPL1A, OSBPL9, OSGIN2, OSTF1, OTOR, OTUB1, OTULINL, OVOL1, P2RX4, P3H2, PABPC1, PACS1, PACSIN2, PADI6, PAFAH1B2, PAK1, PAK2, PAK4, PALLD, PALM2AKAP2, PANK3, PAPOLA, PAPPA, PAQR7, PARD3, PARD6B, PARN, PARP11, PARP14, PARP9, PATJ, PAWR, PAX7, PAX9, PBOV1, PBRM1, PBX1, PCDH15, PCSK1, PCSK6, PDCD6IP, PDE10A, PDE11A, PDE4B, PDE4D, PDE5A, PDE6G, PDE8B, PDHX, PDIK1L, PDK3, PDS5B, PDZD2, PDZRN3, PDZRN4, PEMT, PEX14, PEX5L, PFKFB4, PFKP, PGAM4, PGAP6, PGBD5, PGM5, PGRMC2, PHC2, PHF20, PHF8, PHGDH, PHLDA1, PHLDA2, PHLPP1, PHTF1, PIAS1, PIBF1, PIGC, PIGY, PIK3C2B, PIK3C3, PIK3R1, PIK3R3, PIM3, PINK1, PIP4K2A, PITX1, PKD1L1, PKN2, PKP1, PKP4, PLA2G2A, PLAAT2, PLAAT3, PLAAT4, PLAC1, PLAGL2, PLBD1, PLEKHA6, PLEKHA7, PLEKHB2, PLEKHF2, PLEKHG4B, PLEKHG6, PLIN3, PLK2, PLLP, PLPP3, PLPP6, PLXNA4, PLXNB1, PMAIP1, PMEPA1, PMS2, PNKD, PNPLA7, PNPLA8, POFUT3, POLA2, POLD3, POLD4, POLI, POLR1F, POMC, PON3, POP1, POU1F1, POU2F3, PPARGC1A, PPFIBP2, PPM1A, PPP1R12B, PPP1R1C, PPP1R36, PPP1R37, PPP1R3A, PPP2R2B, PPP5C, PPP6R2, PRCC, PRDM2, PRDX1, PRDX4, PRELID2, PRELID3A, PREP, PREX1, PRICKLE2, PRKAG2, PRKCD, PRKCE, PRKCH, PRKD1, PRL, PRLR, PRMT8, PROM1, PRPF19, PRR15L, PRR16, PRRC2B, PRSS41, PRUNE2, PSD4, PSMA6, PSMD5, PTBP1, PTCH1, PTEN, PTGFRN, PTGS1, PTK6, PTP4A2, PTPN2, PTPN3, PTPN4, PTPN9, PTPRE, PTPRF, PTPRJ, PTPRS, PWWP2B, PXDC1, PXDN, PXYLP1, PYCR2, PYGB, PYROXD2, QSOX1, QTGAL, RAB10, RAB11FIP1, RAB11FIP3, RAB11FIP4, RAB12, RAB15, RAB18, RAB20, RAB24, RAB25, RAB27B, RAB36, RAB40C, RAB5C, RAB6C, RAB7A, RABL6, RAC1, RAD23B, RAD51B, RADIL, RAI14, RALBP1, RALGAPA1, RALGAPA2, RALYL, RAP1B, RAP1GAP, RAPGEF4, RAPGEF5, RAPGEF6, RAPH1, RASEF, RASL11B, RASSF10, RASSF3, RASSF5, RASSF7, RBBP4, RBM18, RBM20, RBM47, RBM6, RBPJL, RCC2, RCOR1, RCSD1, RD3, REEP1, REEP5, REL, REM2, REN, RERE, RERG, RETREG1, RETREG3, RFFL, RFK, RFLNA, RFTN1, RFTN2, RFX2, RGMB, RGS22, RGS5, RGS6, RGS8, RHBDL2, RHCE, RHEB, RHOB, RHOBTB3, RHOD, RHOU, RHOV, RHPN2, RIIAD1, RIMKLB, RIN2, RIOK1, RLF, RMI2, RMND5B, RNASE3, RND1, RNF103, RNF138, RNF139, RNF144A, RNF144B, RNF150, RNF19B, RNF212B, RNF213, RNF220, RNF34, RNF44, ROBO1, ROBO2, ROCK1, ROPN1L, RORA, RORC, RPEL1, RPGRIP1, RPIA, RPL37A, RPL38, RPS29, RPS6KA2, RPTOR, RPUSD1, RRBP1, RREB1, RS1, RSAD1, RTKN2, RTN3, RTN4, RTN4RL2, RUNX1, RXRA, RXYLT1, S100P, S1PR3, SAAL1, SACK1F, SAE1, SAP30BP, SAR1B, SAT1, SAXO1, SC5D, SCAPER, SCARB1, SCG2, SCGB2B2, SCGB3A1, SCNN1B, SCOC, SCPEP1, SCYL3, SDC1, SDC3, SDC4, SDK1, SDK2, SEC16B, SEC24D, SEC61G, SECTM1, SEL1L2, SELENOI, SEM1, SEMA3C, SEMA3F, SEMA4B, SEMA5B, SEMA6D, SEPTIN10, SEPTIN9, SERP1, SERP2, SERPINA3, SERPINI1, SERTAD2, SETBP1, SETD7, SETMAR, SFI1, SFMBT2, SFN, SFXN5, SGIP1, SGK3, SGMS1, SGSM2, SH3BGRL, SH3BP4, SH3GL1, SH3PXD2A, SH3PXD2B, SH3RF1, SH3RF2, SHB, SHC3, SHQ1, SHROOM1, SHROOM3, SHTN1, SIAH2, SIDT1, SIDT2, SIGLEC15, SIK3, SIL1, SIM1, SIPA1L2, SIPA1L3, SIX1, SKIC8, SLC10A6, SLC12A7, SLC12A8, SLC13A1, SLC14A1, SLC16A14, SLC16A9, SLC19A1, SLC1A2, SLC1A3, SLC1A5, SLC20A1, SLC22A15, SLC22A16, SLC22A23, SLC22A25, SLC22A5, SLC23A1, SLC23A2, SLC24A3, SLC25A10, SLC25A12, SLC25A13, SLC25A17, SLC25A21, SLC25A29, SLC25A36, SLC25A38, SLC25A5, SLC25A51, SLC26A3, SLC27A2, SLC28A3, SLC29A3, SLC2A1, SLC2A13, SLC30A1, SLC30A8, SLC31A2, SLC35A3, SLC35D4, SLC35F5, SLC37A1, SLC38A1, SLC38A10, SLC38A12, SLC39A10, SLC39A11, SLC40A1, SLC43A1, SLC44A3, SLC44A4, SLC49A3, SLC4A4, SLC4A8, SLC52A3, SLC60A1, SLC67A1, SLC6A15, SLC6A20, SLC6A6, SLC7A13, SLC7A8, SLC8A1, SLC9A1, SLC9A4, SLC9A8, SLC9D1, SLITRK1, SMAD2, SMAD7, SMARCA2, SMARCA4, SMARCE1, SMIM1, SMIM14, SMIM20, SMIM28, SMOC2, SMPD3, SMS, SMURF1, SMYD2, SMYD3, SNRNP70, SNRPE, SNTB1, SNTG1, SNX13, SNX14, SNX25, SNX29, SNX5, SNX8, SOD3, SORBS2, SORD, SORL1, SOWAHC, SOX13, SOX5, SP100, SP110, SP3, SPAG1, SPAG17, SPAG9, SPATA13, SPDEF, SPECC1L, SPIDR, SPIN2B, SPIN3, SPINDOC, SPINK1, SPINK14, SPINK4, SPINK8, SPINT1, SPINT2, SPIRE1, SPMIP3, SPO11, SPOCD1, SPOPL, SPPL2A, SPRED2, SPRING1, SPTBN1, SPTSSA, SPTSSB, SQOR, SRARP, SRD5A1, SRD5A3, SREBF1, SRGAP1, SRGAP2, SRMS, SRP9, SRPK2, SRRM3, SRSF5, SSBP2, SSH2, SSH3, SST, SSTR4, ST18, ST3GAL3, ST3GAL4, ST3GAL5, STAG1, STAMBP, STARD13, STC2, STEAP3, STEAP4, STH, STIM1, STK11, STK3, STK39, STPG2, STRBP, STRN, STS, STXBP6, STYK1, SUCLG1, SUCLG2, SUCNR1, SUCO, SUFU, SULT1C4, SULT1E1, SULT2B1, SUMF2, SUSD1, SUSD2, SUSD3, SUSD6, SVIL, SWAP70, SYCP2, SYDE2, SYK, SYN3, SYNC, SYNE2, SYNGR1, SYNGR2, SYNJ2, SYPL1, SYT10, SYT11, SYT2, SYT7, SYTL2, SYTL4, SZT2, TAB3, TACR1, TACSTD2, TAF1B, TANC1, TANC2, TAOK3, TAPT1, TARBP1, TAS2R16, TAS2R39, TASOR2, TAT, TATDN1, TBC1D14, TBC1D16, TBC1D2, TBC1D8, TBC1D9, TBCD, TBL1XR1, TBX1, TBX3, TBXAS1, TCF12, TCIM, TEAD1, TECPR2, TECR, TEKT5, TENT5B, TENT5C, TET1, TET2, TET3, TEX13A, TEX36, TFAP2B, TFCP2L1, TFDP3, TFF2, TG, TGIF1, TGM3, TGM4, THADA, THOC2, THRAP3, THSD4, THSD7A, THSD7B, THUMPD1, THUMPD2, THUMPD3, TIFA, TIMM29, TINAGL1, TJP1, TJP2, TJP3, TLE1, TLE3, TLE4, TLN2, TLR5, TM4SF1, TM4SF18, TM4SF19, TM9SF3, TMC1, TMC5, TMCC1, TMCC2, TMCC3, TMCO4, TMED10, TMED3, TMEM101, TMEM120B, TMEM123, TMEM131L, TMEM135, TMEM161B, TMEM164, TMEM168, TMEM184B, TMEM185B, TMEM191C, TMEM233, TMEM235, TMEM238L, TMEM260, TMEM268, TMEM60, TMEM62, TMEM63A, TMEM63C, TMEM89, TMEM8B, TMEM91, TMPRSS2, TMPRSS3, TMPRSS9, TMSB4X, TMTC2, TNFSF10, TNFSF11, TNFSF15, TNFSF8, TNR, TNRC18, TNRC6B, TNRC6C, TNS1, TOB1, TOM1L1, TOMM20, TOP2B, TOR4A, TOX3, TP53TG5, TPBG, TPCN1, TPD52, TPM1, TPM3, TPRG1, TPRN, TRABD2B, TRAF2, TRAF5, TRAFD1, TRAK1, TRAPPC9, TRIB1, TRIB3, TRIL, TRIM14, TRIM2, TRIM24, TRIM26, TRIM34, TRIM54, TRIM62, TRIM71, TRIO, TRIOBP, TRIT1, TRPC6, TRPM1, TRPM4, TRPS1, TRPV4, TRUB2, TSC22D2, TSC22D3, TSKU, TSPAN1, TSPAN13, TSPAN15, TSPAN16, TSPAN5, TSPAN9, TTBK2, TTC1, TTC21A, TTC22, TTC23, TTC24, TTC27, TTC28, TTC3, TTC36, TTC39A, TTC39C, TTC6, TTC7A, TTC9, TTLL11, TTLL5, TUBA3E, TUBB8, TUBGCP3, TUFT1, TULP4, TUSC1, TUT7, TWF1, TXLNB, TXN2, TYW2, UAP1, UBALD2, UBE2G2, UBE2H, UBE2I, UBE2NL, UBE2O, UBE2QL1, UBE2R2, UBE2U, UBE2W, UBE3C, UBL4B, UBN2, UBR5, UCK2, UCN3, UGCG, UGT2A3, UGT2B10, UGT2B11, UGT2B28, UGT2B4, UMAD1, UMOD, UMODL1, UNC5CL, UNC93B1, UPB1, UQCC2, UQCRC1, URB2, USP10, USP12, USP14, USP18, USP2, USP3, USP34, USP36, USP48, USP54, USP7, USP9X, UST, UTRN, UVSSA, VANGL1, VAPA, VASH2, VASN, VAV3, VDAC1, VDR, VEGFA, VEZT, VGLL4, VIPR1, VIT, VOPP1, VPS13B, VPS13D, VPS26C, VPS37C, VPS54, VSIG10L2, VSTM2A, VTCN1, VWC2L, VWF, VXN, WAC, WAPL, WASF2, WASHC5, WDFY2, WDFY3, WDPCP, WDR26, WDR44, WDR70, WDR72, WDR75, WEE1, WFIKKN2, WNK1, WNK2, WNT3, WNT5A, WNT5B, WNT7B, WWC1, WWC2, WWC3, WWOX, WWP1, WWTR1, XAB2, XBP1, XCL1, XKR9, XPNPEP1, XRCC2, XYLT1, YBX1, YRDC, YY1, ZBED1, ZBED4, ZBTB25, ZBTB35, ZBTB40, ZBTB43, ZBTB7B, ZBTB7C, ZC3H4, ZC3H7A, ZC3HC1, ZCCHC2, ZCCHC24, ZCCHC4, ZDHHC14, ZDHHC7, ZFAND3, ZFAND4, ZFAT, ZFX, ZKSCAN1, ZMIZ1, ZMPSTE24, ZMYM4, ZMYND19, ZMYND8, ZNF107, ZNF138, ZNF143, ZNF148, ZNF236, ZNF277, ZNF280D, ZNF281, ZNF385A, ZNF500, ZNF507, ZNF516, ZNF518B, ZNF552, ZNF589, ZNF608, ZNF609, ZNF619, ZNF621, ZNF644, ZNF689, ZNF710, ZNF768, ZNF77, ZNF774, ZNF782, ZNF787, ZNF804B, ZNF827, ZNRF1, ZPLD1, ZSWIM1, ZSWIM2, ZSWIM4, ZYG11A
Column: 41416_2023_2178_MOESM2_ESM.xlsx-STable19-Supplementary_Table_19_Gene_list_nearby_CA-A_CREs_related_to_Figure_8f
Caption: BC samples, including 35 ER + /HER2 − and 7 triple-negative breast tumours (Table **1**)  Supplementary Tables

Paper: PMC10050410 (part 2 of 2)
